Gene lists read by software from the paper's tables and supplementary files (Rummagene). Names were converted to human gene symbols, whatever the organism studied; row order is not kept.

Genes (2348): AADAC, AADAT, AAK1, AASDHPPT, AASS, ABCA9, ABCB10, ABCB7, ABCD4, ABCE1, ABCF1, ABHD10, ABHD11, ABHD2, ABHD4, ABHD5, ABI2, ABITRAM, ABL2, ABLIM1, ABR, ABTB1, ACAP2, ACE, ACKR3, ACP3, ACSS1, ACTA2, ACTN1, ACTR2, ACY1, ACYP1, ADA, ADAM10, ADAM28, ADAT2, ADGRE2, ADIRF, ADRB1, ADSS1, AEBP2, AFDN, AFF3, AFF4, AGER, AGFG1, AGO4, AGPAT2, AGRN, AGXT, AHI1, AHNAK, AIF1, AIG1, AK1, AK2, AK3, AKAP1, AKAP11, AKAP13, AKAP6, AKAP8, AKAP8L, AKAP9, AKT2, AKT3, ALB, ALDH1A1, ALG10B, ALG13, ALG5, ALG9, ALKBH5, ALOX5, ALOX5AP, ALPK1, ALPL, AMD1, ANAPC5, ANGEL2, ANGPT1, ANK1, ANKLE2, ANKRD10, ANKRD11, ANKRD13C, ANKS1B, ANKS6, ANOS1, ANP32B, ANP32E, ANXA6, AP1S3, AP3B1, AP3M2, AP4E1, APBA3, APC, APC2, APH1B, API5, APLP2, APOA1, APPBP2, AQP5, AQP6, AQR, ARAP1, ARAP2, ARFGEF2, ARG1, ARHGAP21, ARHGAP26, ARHGAP27, ARHGAP33, ARHGAP35, ARHGDIB, ARHGEF12, ARHGEF26, ARHGEF28, ARHGEF3, ARHGEF39, ARHGEF7, ARHGEF9, ARID1A, ARIH2, ARL3, ARL4C, ARL8B, ARMC6, ARMC9, ARMCX3, ARPC5, ARPC5L, ARVCF, ASAP1, ASB1, ASCC2, ASCC3, ASF1B, ASH1L, ASNS, ASPH, ASXL1, ATAD3B, ATCAY, ATF4, ATF6, ATG13, ATG2B, ATG5, ATIC, ATL2, ATN1, ATP1A1, ATP2A2, ATP2A3, ATP2C1, ATP5F1C, ATP5IF1, ATP5MC2, ATP5PO, ATP6V0A2, ATP6V0B, ATP6V0D1, ATP6V1B2, ATP6V1E1, ATP8A1, ATP8B1, ATP8B3, ATP9B, ATR, ATRAID, ATXN1, ATXN2L, AURKA, AURKAIP1, AUTS2, AXIN2, AXL, B2M, B3GLCT, B9D1, BACH1, BACH2, BAG4, BAG6, BAIAP2, BANK1, BAZ2A, BBS7, BCAN, BCAP29, BCAR3, BCCIP, BCKDK, BCL10, BCL2L11, BCL2L13, BCL6, BDH1, BDP1, BEST1, BEST3, BIN1, BLMH, BLTP1, BLTP2, BLTP3B, BLZF1, BMP1, BMP2K, BMP4, BMP5, BMP7, BMS1, BNC1, BNIP3L, BPTF, BRCA1, BRD2, BRD4, BRIX1, BRWD1, BTAF1, BTF3, BTG2, BUB3, BUD23, C10orf88, C11orf71, C1QL1, C1QTNF1, C1RL, C1orf21, C21orf91, C2CD2, C2CD3, C2orf68, C5orf24, C6, CA12, CA8, CACNA1C, CACTIN, CACYBP, CADM1, CADPS, CALCOCO2, CALR, CAMK2A, CAMK2B, CAMK2D, CAMK2G, CAMK2N1, CAMKK2, CAMSAP1, CAND1, CANT1, CAPN2, CAPRIN1, CAPRIN2, CAPS, CAPZA1, CARD11, CARD8, CARNMT1, CASK, CASP2, CASP8AP2, CAVIN1, CBARP, CBFA2T2, CBFB, CBL, CBLB, CBR4, CBS, CBX3, CBX5, CBX6, CCDC117, CCDC125, CCDC126, CCDC138, CCDC14, CCDC22, CCDC50, CCDC6, CCDC80, CCDC85A, CCDC88A, CCDC88C, CCDC91, CCDC93, CCL26, CCNA2, CCNB2, CCNC, CCNE1, CCNF, CCNG2, CCNJ, CCNJL, CCNL1, CCNL2, CCNT2, CCNY, CCT4, CCT6A, CCT8, CD164, CD22, CD2AP, CD40, CD44, CD47, CD52, CD59, CD6, CD79B, CD80, CD81, CD93, CD99, CDA, CDC14A, CDC14B, CDC16, CDC25A, CDC25B, CDC37, CDC37L1, CDC42, CDC42BPA, CDC42SE1, CDC5L, CDCA3, CDCA7, CDH17, CDH2, CDK12, CDK13, CDK16, CDK6, CDK8, CDK9, CDKAL1, CDSN, CDX2, CEACAM4, CEACAM5, CEBPD, CEBPG, CELA2A, CELF1, CELF4, CELSR2, CENPI, CENPO, CENPT, CENPU, CEP120, CEP135, CEP152, CEP290, CEP41, CEP57, CEP68, CEP85L, CEP97, CERT1, CFB, CFLAR, CHD3, CHD7, CHD9, CHERP, CHML, CHMP2A, CHMP2B, CHMP4C, CHMP7, CHORDC1, CHRNA10, CHST11, CHURC1, CIAPIN1, CIB2, CIITA, CIZ1, CLASP2, CLBA1, CLCN3, CLCN4, CLCN5, CLEC2D, CLIC4, CLK1, CLN8, CLNS1A, CLPTM1L, CMTR1, CNEP1R1, CNGB1, CNIH4, CNKSR2, CNOT1, CNOT2, CNOT6L, CNOT7, CNPY3, CNTN1, CNTNAP2, CNTRL, CNTROB, COG1, COL14A1, COL4A2, COL4A3, COL6A1, COPS8, COQ4, COQ6, COX5A, COX6A1, COX6C, CPAP, CPEB3, CPEB4, CPM, CPQ, CPSF1, CPSF6, CPXM1, CPXM2, CR1, CRACDL, CRAMP1, CREB5, CREBBP, CREBRF, CRIPT, CRLF1, CRTAP, CRTC1, CS, CSE1L, CSF2RA, CSNK1A1, CSNK1E, CSNK1G1, CSNK2A1, CSNK2A2, CSTF2, CSTF3, CTBP1, CTBP2, CTBS, CTNNA1, CTNNB1, CTNNBL1, CTNND2, CTSC, CUL4A, CUL4B, CUL5, CUL9, CXCL12, CXCL16, CXCL2, CXXC5, CYBA, CYFIP2, CYLD, CYP17A1, CYP19A1, CYP2R1, CYRIA, CYRIB, CYSLTR1, DAAM1, DAB2IP, DAPP1, DAZAP2, DBF4, DBT, DCAF13, DCAF16, DCAF5, DCAF7, DCAF8, DCLRE1C, DCP2, DDAH1, DDB2, DDHD1, DDHD2, DDX24, DDX5, DDX51, DDX52, DDX56, DELE1, DENND1C, DENND4A, DENR, DEPDC1, DEPP1, DESI2, DGKZ, DHRS12, DHX15, DHX30, DHX34, DHX36, DHX8, DIDO1, DIO2, DKC1, DKK1, DLC1, DLG1, DLG5, DLGAP5, DMD, DMPK, DMTF1, DMWD, DNAAF9, DNAH1, DNAH6, DNAJC10, DNAJC21, DNAJC30, DNAJC4, DNAJC9, DNASE1, DNM1L, DNM3, DNMT1, DOCK1, DOCK10, DOCK9, DOK1, DOT1L, DPF3, DPP7, DPY19L1, DPYSL4, DR1, DRAM2, DRD2, DRG1, DSC2, DST, DTL, DTNA, DUS1L, DUSP1, DUSP12, DUSP16, DUSP8, DUT, DYNC1LI2, DYNC2I1, DYRK2, DYRK3, DZIP3, E2F3, EARS2, EBF1, EBP, ECE1, EDC4, EDEM3, EDN1, EEA1, EED, EEF1D, EEF2, EFCAB14, EGR4, EHBP1, EHBP1L1, EHD2, EHMT2, EIF1, EIF2A, EIF2B4, EIF2B5, EIF3A, EIF3B, EIF3D, EIF3F, EIF3H, EIF3M, EIF4A2, EIF4E3, EIF5, EIF5B, ELAC2, ELAVL3, ELAVL4, ELF1, ELF2, ELF3, ELMOD2, ELN, ELP1, ELP6, EMC1, EML4, EMP2, ENOSF1, ENPP1, ENSA, ENTPD1, ENTPD4, ENTPD6, EPB41, EPB41L4B, EPB41L5, EPC1, EPC2, EPG5, EPHA4, EPHA7, EPHB2, EPHB4, EPOR, EPS8L2, ERAP2, ERCC5, ERGIC1, ERGIC2, ERP44, ESR1, ESS2, ETS1, ETV4, ETV5, ETV6, EVI5, EVI5L, EXOC7, EXOC8, EXOSC10, EXOSC7, EXOSC8, EXPH5, EXTL3, EZH2, EZR, F5, FAAP20, FABP3, FABP7, FAF1, FAF2, FAIM, FAM120A, FAM13A, FAM168B, FAM169A, FAM184A, FAM204A, FAM32A, FAM3C, FAM76A, FAM76B, FAM81A, FAM8A1, FANCC, FANCI, FARP1, FARSB, FASTK, FBLN1, FBXL6, FBXO2, FBXO21, FBXO3, FBXO31, FBXO4, FBXO46, FBXW2, FCF1, FCRL1, FCRL2, FCRL3, FCRL5, FDFT1, FDX1, FGF11, FGF5, FGFR1OP2, FGFR2, FGFR4, FGFRL1, FGL2, FH, FHDC1, FHIP2B, FKBP11, FKBP14, FKBP6, FKBP8, FLOT1, FLOT2, FLT1, FLT3LG, FLYWCH2, FMN1, FN3KRP, FNBP1, FNDC3A, FNDC3B, FNIP1, FOXA2, FOXK1, FOXK2, FOXN3, FOXO1, FOXO4, FOXP1, FOXP2, FRA10AC1, FRAS1, FRAT2, FRMD6, FRYL, FTSJ3, FUBP1, FUBP3, FURIN, FUS, FUT3, FUT6, FUT7, FXR1, FYB1, FYRD1, FZD3, GAB1, GABARAP, GABRB2, GAD2, GALE, GALK1, GALNT13, GANAB, GART, GAS2L1, GAS7, GATA3, GATAD2A, GBE1, GCC1, GCFC2, GCGR, GCN1, GDE1, GDPD5, GEMIN8, GET4, GFM1, GFRA2, GGA1, GIGYF1, GIGYF2, GLI3, GLMN, GLRX2, GLS, GLT8D1, GLUL, GLYR1, GM2A, GMIP, GMPS, GNA11, GNAI2, GNAI3, GNAO1, GNAS, GNB2, GNB4, GNL1, GNL3, GNL3L, GNLY, GOLGA4, GOSR2, GPATCH2, GPATCH2L, GPC3, GPD1, GPI, GPLD1, GPR20, GPR68, GPRASP1, GPSM3, GRAMD1A, GRAP, GRB2, GRIN2C, GRK2, GRN, GRSF1, GSAP, GSE1, GSG1L, GSTM4, GTF2A1, GTF3A, GTF3C2, GTF3C3, GTPBP10, GXYLT1, GZMM, H1-10, H2AX, HABP4, HADH, HAL, HAPSTR1, HARS1, HAUS2, HAUS3, HBP1, HBS1L, HCFC1, HCFC2, HDAC3, HDAC5, HDAC6, HDGFL3, HDLBP, HECW1, HELQ, HELZ2, HEMK1, HERC2, HERC4, HEXD, HFE, HGF, HIF1AN, HINT1, HIP1, HIPK2, HIPK3, HLA-DMA, HLA-DMB, HLA-DOA, HMG20B, HMGA1, HMGB1, HMGN1, HMGN3, HNRNPA1, HNRNPA3, HNRNPC, HNRNPD, HNRNPDL, HNRNPH1, HNRNPM, HNRNPR, HNRNPU, HOXB6, HP1BP3, HPS4, HS2ST1, HS6ST1, HSD17B10, HSD17B12, HSP90AA1, HSP90AB1, HSP90B1, HSPA1L, HSPA4, HTATIP2, HUWE1, HYI, IARS1, IBA57, ICAM3, ICE1, ICE2, ICMT, ID2, IDH2, IDH3A, IDH3B, IDS, IDUA, IFITM2, IFT80, IGDCC3, IGF1R, IGF2BP1, IGF2BP2, IGF2R, IGSF6, IKZF1, IKZF5, IL10RA, IL11RA, IL13RA1, IL1RAP, IL2RB, IL32, IL6ST, ILDR1, ILF2, ILF3, IMMT, IMPA2, INF2, ING1, ING5, INHBB, INO80D, INPP1, INPP4A, INPP5D, INTS10, INTS11, INTS14, INTS6L, INTS7, IPO11, IPO5, IPO8, IPO9, IQGAP1, IRF2, IRF4, IRF6, IRS1, ITCH, ITFG2, ITGA8, ITGAM, ITGB3, ITGB7, ITGBL1, ITIH4, ITPA, ITPK1, ITPR1, ITPR3, ITSN2, IVD, IWS1, IZUMO4, JADE2, JAG1, JAK2, JMY, JPH2, KALRN, KANK2, KANSL3, KAT2B, KAT6B, KAT8, KATNA1, KATNBL1, KAZN, KCNAB1, KCNAB2, KCNH3, KCNJ15, KCNMA1, KCTD10, KCTD21, KDM2B, KDM3A, KDM4C, KDM6B, KDR, KHDC4, KIF13B, KIF21A, KIF21B, KIF22, KIF3A, KIF3C, KIF6, KISS1, KIZ, KLF12, KLF13, KLF5, KLF7, KLF8, KLHL18, KLHL24, KLHL29, KLHL3, KLHL35, KLHL5, KLHL8, KMT2A, KMT2E, KNDC1, KNG1, KPNA2, KPNA6, KRAS, KRIT1, KRR1, KRT19, KRT32, KRT6A, KRT6B, KRT7, L1CAM, L3MBTL1, LAD1, LAMP2, LAMTOR5, LARP1B, LARP6, LARS1, LBR, LDB3, LDLRAD4, LFNG, LGR4, LIG1, LILRA1, LILRB3, LIMCH1, LIN7A, LIN7C, LITAF, LLGL2, LMBR1, LMO3, LMO7, LMTK2, LNPEP, LOC728743, LONP1, LPCAT2, LPCAT3, LPGAT1, LPIN1, LPP, LRCH3, LRIG1, LRPPRC, LRRFIP1, LSAMP, LSS, LST1, LTBP3, LTK, LUC7L3, LUZP1, LY9, LYAR, LYN, LYNX1, LYPLA1, LYPLAL1, LYSMD3, LZTS1, LZTS2, MACF1, MADD, MAF, MAFK, MAG, MAGED2, MAGI2, MALT1, MAN1A1, MAN1A2, MAN2A1, MAN2C1, MANEAL, MAP1LC3A, MAP2K3, MAP3K1, MAP3K10, MAP3K13, MAP3K9, MAP4, MAP4K1, MAP4K5, MAP6D1, MAP7, MAP9, MAPK1, MAPK11, MAPK12, MAPK14, MAPK8, MAPK8IP3, MAPK9, MAPKAPK3, MAPKAPK5, MAPRE3, MAPT, MASP1, MAST2, MAST4, MAT2A, MAX, MAZ, MBD1, MBNL1, MBNL2, MBOAT7, MBTPS1, MCF2L, MCM6, MCM7, MCTS1, MDFIC, MDM2, MDM4, MDN1, ME2, MED14, MED16, MED17, MED24, MED28, MED31, MED6, MEGF9, MEN1, METAP2, METRN, METTL5, MEX3C, MFF, MFHAS1, MFSD12, MFSD8, MGAT1, MGAT2, MGAT3, MGAT4A, MICAL3, MID1, MIEF1, MIMS1, MIOS, MKLN1, MLEC, MLLT10, MLLT11, MMAA, MMD2, MME, MMP10, MMP11, MMP19, MMP2, MMP25, MMP9, MOB1A, MOSPD2, MPC1, MPC2, MPHOSPH8, MPHOSPH9, MPO, MPP7, MPRIP, MRAS, MRC2, MRI1, MROH1, MROH2B, MRPL38, MRPS10, MRPS12, MRPS25, MRPS30, MRPS31, MRPS5, MRS2, MRTFA, MRTFB, MS4A1, MSH3, MSL1, MSL3, MSRB1, MSRB3, MSX2, MTA1, MTERF2, MTG2, MTHFD1, MTHFR, MTHFSD, MTMR2, MTMR3, MTO1, MTRF1, MTSS1, MTSS2, MTX1, MUC4, MUS81, MUTYH, MVK, MXD1, MXD4, MXRA7, MYADM, MYC, MYCBP2, MYCN, MYL3, MYL6B, MYNN, MYO7A, MYOZ3, MYSM1, N4BP1, N4BP2, N4BP2L2, NAA30, NAA40, NAB2, NADK, NAE1, NAMPT, NAP1L1, NAP1L4, NASP, NATD1, NAV2, NAV3, NAXD, NBN, NCAM1, NCAN, NCAPG2, NCBP2, NCF2, NCF4, NCOA1, NCOR1, NDE1, NDUFA2, NDUFAF5, NDUFAF6, NDUFB7, NDUFB8, NDUFS4, NDUFS6, NDUFS8, NDUFV1, NDUFV2, NEBL, NECTIN1, NEDD9, NEK3, NEMP1, NEUROD1, NF1, NF2, NFASC, NFATC2, NFATC2IP, NFE2, NFE2L2, NFIA, NFIL3, NFRKB, NFS1, NFX1, NFYA, NFYC, NHERF2, NHLRC3, NIBAN1, NIBAN3, NIN, NIPAL2, NISCH, NIT2, NKAPD1, NKTR, NLRC3, NLRC5, NMNAT2, NNT, NOB1, NOC2L, NOL3, NOL4L, NOL8, NOLC1, NONO, NOP10, NOP14, NOP16, NOP2, NOP56, NOTCH3, NPAS3, NPL, NPM1, NPRL2, NQO1, NQO2, NR1D2, NR1H4, NR2C1, NR2C2, NR2F2, NR5A2, NRG1, NRP2, NRXN3, NSA2, NSD1, NSD2, NSMAF, NSUN2, NT5E, NUCB1, NUCKS1, NUCLEOLIN, NUDCD2, NUFIP1, NUMB, NUP107, NUP160, NUP205, NUP210, NUP214, NUP50, NUP58, NUP93, NVL, NXF1, OBSL1, ODF2, ODF2L, ODR4, OFD1, OGA, OGDH, OGT, OLA1, OPTN, ORC4, OSBP, OSBP2, OSBPL11, OSBPL3, OSBPL8, OSGIN2, OSTF1, OSTM1, OTUB2, OTUD3, OTUD4, OTULINL, OXA1L, OXCT2, P2RY13, P2RY8, PABPC4, PACSIN2, PADI4, PAFAH1B2, PAK2, PAM, PANX1, PAPOLG, PAPSS2, PARM1, PARP2, PASK, PAWR, PAX3, PAX8, PAXIP1, PBDC1, PBRM1, PBX3, PCBP2, PCCA, PCCB, PCGF3, PCID2, PCLO, PCM1, PCMTD1, PCTP, PDCD4, PDE4C, PDE4D, PDE4DIP, PDE5A, PDE7A, PDE8A, PDHA1, PDIA6, PDK3, PDLIM5, PDXDC1, PDXK, PEBP1, PECAM1, PER3, PEX3, PEX7, PGAP1, PGGT1B, PGK1, PGM2, PGPEP1, PGS1, PHB2, PHC2, PHC3, PHF1, PHF14, PHF19, PHF20L1, PHF21A, PHF8, PHKA2, PHLDA1, PHLDA2, PHLDB1, PHTF2, PHYKPL, PI3, PIAS1, PIEZO1, PIGK, PIGN, PIGT, PIGX, PIK3CB, PIP4K2A, PITPNA, PJVK, PKN2, PKNOX1, PLAA, PLAUR, PLCH1, PLCXD1, PLEC, PLPP5, PLPPR5, PLXDC1, PLXNA2, PLXNA4, PLXNB1, PMS1, PNISR, PNN, PNO1, PNRC1, POGLUT1, POLG2, POLH, POLR1C, POLR2E, POLR2J, POLR2L, POLR3E, POMT1, POMT2, PON2, POU2F1, POU3F1, POU6F1, PPA2, PPARD, PPARGC1A, PPHLN1, PPIE, PPIG, PPIL2, PPIL4, PPM1A, PPM1D, PPM1K, PPM1N, PPP1R11, PPP1R16B, PPP2CB, PPP2R2C, PPP3CB, PPP3CC, PPP4R3B, PPP6R2, PPWD1, PRDM15, PRDM2, PREPL, PRKAA1, PRKAG2, PRKAR1A, PRKCG, PRKCH, PRKCQ, PRKD3, PRKG1, PRKRA, PRODH, PRODH2, PROX1, PRP4K, PRPF18, PRPF3, PRPF31, PRPF38A, PRPF38B, PRPSAP2, PRRC2B, PRSS23, PSEN1, PSIP1, PSMC5, PSMC6, PSMD1, PSMD11, PSMD2, PSME1, PSME3, PSME4, PSMF1, PSMG1, PTBP1, PTBP3, PTCD2, PTCD3, PTCH1, PTCRA, PTEN, PTGER3, PTGS2, PTPN12, PTPN2, PTPN21, PTPN22, PTPN3, PTPN4, PTPRC, PTPRCAP, PTPRE, PTPRF, PTPRJ, PTPRM, PTPRN2, PTPRO, PUM3, PURA, PUS1, PUS7L, PVR, PWP1, PXK, PYGL, PYROXD2, QKI, QRICH1, QSOX2, RAB10, RAB11FIP1, RAB11FIP2, RAB11FIP3, RAB18, RAB1A, RAB2A, RAB40B, RAB7A, RAB8B, RAB9B, RABEP1, RABEPK, RABGAP1L, RAC2, RAC3, RACK1, RAD17, RAD18, RAD21, RAD51D, RAG1, RALBP1, RALGPS1, RAMP1, RANBP9, RAP1GAP, RAP1GDS1, RAPGEF5, RARS1, RASAL3, RASGRP1, RASGRP2, RBBP4, RBBP6, RBCK1, RBFA, RBFOX2, RBM10, RBM15, RBM17, RBM25, RBM26, RBM28, RBM34, RBM6, RBM8A, RBMS2, RBMX, RCC2, RCL1, RCOR1, RDX, RECQL5, REEP3, RELN, REPIN1, RET, REV3L, REXO2, RFC1, RFTN1, RFX1, RFX2, RFX5, RFX7, RFXAP, RGR, RGS11, RGS12, RGS7, RHOA, RHOBTB3, RHOD, RHOF, RHOG, RHOJ, RIC8B, RIMBP2, RIMKLA, RIN3, RING1, RIPK4, RMDN1, RMND5A, RMP64, RNASE1, RNASEH1, RNF24, RNF32, RNF41, RNF6, RNF8, RNPC3, ROCK1, RORA, RORC, ROS1, RP9, RPAIN, RPF2, RPL10, RPL13, RPL15, RPL22, RPL28, RPL3, RPL35A, RPL37, RPL37A, RPL5, RPLP2, RPRD1A, RPS15, RPS15A, RPS21, RPS28, RPS6KA2, RPS6KB1, RPUSD4, RRBP1, RREB1, RRM1, RRP15, RSBN1, RSBN1L, RSPH14, RSRP1, RTKN2, RTN3, RTN4, RTTN, RUBCN, RUFY2, RUFY3, RUNX2, RUNX3, S100A11, S100A2, S100A9, SAMD14, SAPCD2, SART3, SASH1, SATB1, SBF2, SBNO2, SCAF11, SCAF4, SCAMP1, SCARB2, SCD, SCD5, SCFD1, SCG2, SCLY, SCML1, SCN2B, SCNN1A, SCRN1, SCTR, SDCCAG8, SDHB, SDHC, SDHD, SEC11C, SEC13, SEC22C, SEC23B, SEC31A, SEC61B, SEC63, SECTM1, SEL1L, SELENOI, SELENOT, SELPLG, SEMA4F, SEMA6A, SERBP1, SERINC1, SERINC3, SERP2, SERPINA4, SERPINB1, SERPINB9, SET, SETD1A, SETD4, SETD5, SEZ6L, SF3A3, SFPQ, SFRP1, SFXN1, SGSM2, SGSM3, SH2B1, SH3BP2, SH3GLB1, SHMT2, SHROOM3, SIGLEC5, SIGLEC7, SIK3, SIRPA, SIRT5, SIT1, SIVA1, SIX1, SKAP1, SKAP2, SKIC3, SKIC8, SLAIN2, SLC10A7, SLC11A2, SLC12A1, SLC12A7, SLC15A1, SLC15A4, SLC16A3, SLC16A5, SLC1A3, SLC22A11, SLC22A23, SLC22A7, SLC25A36, SLC25A37, SLC25A45, SLC2A1, SLC2A13, SLC30A6, SLC30A7, SLC35A3, SLC35B1, SLC35D1, SLC35F6, SLC38A1, SLC38A7, SLC38A9, SLC39A10, SLC39A13, SLC39A6, SLC41A1, SLC41A3, SLC44A1, SLC44A2, SLC45A2, SLC45A4, SLC49A3, SLC4A7, SLC5A9, SLC66A2, SLC6A15, SLC6A16, SLC6A19, SLC6A6, SLC7A1, SLC7A6, SLC9A7, SLC9B2, SLCO3A1, SLF2, SLFN13, SLPI, SLTM, SLX4, SMAD2, SMAD3, SMAD4, SMAD5, SMAD6, SMARCA2, SMARCA4, SMARCA5, SMARCC2, SMARCD1, SMARCE1, SMC3, SMIM7, SMTN, SMU1, SMYD2, SNAP23, SNAP29, SNRK, SNRNP200, SNRNP70, SNRPA, SNRPA1, SNRPE, SNRPN, SNX1, SNX11, SNX13, SNX20, SNX24, SNX25, SNX29, SNX5, SOCS3, SOCS4, SOCS7, SOD1, SOD2, SON, SORBS2, SORL1, SOX4, SOX6, SP1, SP2, SP3, SPAG16, SPAG9, SPAST, SPCS3, SPECC1, SPEG, SPG7, SPICE1, SPINT1, SPON1, SPPL2B, SPPL3, SPRED2, SPTBN1, SPTBN5, SPTLC1, SPTLC2, SQLE, SQSTM1, SRC, SRCAP, SRD5A2, SREBF2, SREK1, SREK1IP1, SRGN, SRP68, SRPK2, SRPK3, SRPRA, SRR, SRRM2, SRRM3, SRSF1, SRSF10, SRSF2, SRSF3, SRSF7, SSB, SSBP1, SSBP4, SSR1, SSU72, ST3GAL4, ST3GAL5, STAG2, STAMBPL1, STAR, STARD13, STARD4, STAT1, STAT3, STAT4, STAT5B, STING1, STK11, STK24, STK25, STK3, STK35, STK38, STK39, STK4, STK40, STT3B, STUB1, STX17, STX3, STX6, STX7, STXBP1, STXBP3, STXBP6, STYX, SUGP2, SUN1, SV2B, SVIL, SWAP70, SYK, SYNCRIP, SYNJ2, SYT7, SYTL2, SYVN1, TAB1, TACC1, TAF1, TAF11, TAF1C, TAF4, TAF4B, TAF5L, TAF6L, TAF7, TAGAP, TAGLN2, TAL1, TALDO1, TANK, TAOK2, TAOK3, TAPBP, TAPT1, TARBP1, TARDBP, TASOR, TASOR2, TATDN2, TBC1D1, TBC1D10C, TBC1D2B, TBC1D31, TBC1D32, TBL1X, TBL1XR1, TBX3, TBXAS1, TC2N, TCERG1, TCF12, TCF25, TCF3, TCF7, TCF7L2, TCHP, TCN2, TCOF1, TDG, TDRD3, TDRKH, TEAD2, TECPR2, TEDC2, TEFM, TENT2, TENT5A, TERF1, TES, TET2, TEX10, TFAM, TFAP2A, TFCP2L1, TFDP2, TFR2, TFRC, TGDS, TGFB3, TGFBR1, TGFBR2, TGFBR3, TGIF1, TGIF2, TGM3, TGOLN2, THAP6, THBD, THOC1, THOC2, THOC5, THPO, THUMPD1, THUMPD3, TIA1, TIAM1, TIMCC, TIMM17A, TIMM21, TIMM44, TIMP2, TIMP3, TIPARP, TJP2, TK2, TLE3, TLE4, TLK1, TLN2, TLR6, TM9SF2, TMC5, TMC6, TMC8, TMCC1, TMCC3, TMED2, TMED4, TMED7, TMEM121B, TMEM138, TMEM154, TMEM161A, TMEM165, TMEM216, TMEM234, TMEM242, TMEM245, TMEM248, TMEM267, TMEM33, TMEM37, TMEM50B, TMEM63A, TMEM70, TMEM87A, TMLHE, TMTC3, TMX4, TNIK, TNIP1, TNK2, TNN, TNNT3, TNPO1, TNPO2, TNRC18, TNRC6A, TNS2, TNS3, TOMM5, TOP3A, TOP6BL, TOR1AIP1, TOX, TOX4, TP53BP1, TP53I11, TP63, TPD52, TPM1, TPM2, TPP1, TPRG1L, TRA2B, TRABD, TRAF1, TRAF4, TRAK1, TRAM2, TRAP1, TREM1, TREML2, TRIB2, TRIM25, TRIM28, TRIM29, TRIM33, TRIM37, TRIM41, TRIM46, TRIM66, TRIO, TRIP11, TRPM7, TRRAP, TSC22D4, TSEN15, TSEN54, TSFM, TSG101, TSHZ2, TSLIG3A, TSLIG3B, TST, TTC17, TTC19, TTC3, TTC39B, TTC39C, TTF2, TTI1, TUB, TUBGCP3, TUBGCP5, TUFT1, TUSC2, TUT7, TXLNG, TXNL4B, TYMS, TYR, TYROBP, U2SURP, UBAP2L, UBE2B, UBE2D3, UBE2D4, UBE2G2, UBE2I, UBE2L6, UBE2Q2, UBE2R2, UBE3A, UBFD1, UBLCP1, UBR1, UBR2, UBR4, UBR5, UFL1, UFM1, UGT8, ULBP2, UNC119B, UNKL, UPF3A, UQCR11, UQCRB, URB2, USF2, USF3, USH1C, USO1, USP10, USP14, USP15, USP16, USP22, USP25, USP32, USP36, USP47, USP53, USP6, USP7, USPL1, UTP15, UTP18, UTRN, VAC14, VAMP1, VAMP3, VAMP4, VAMP5, VARS1, VARS2, VASP, VCPIP1, VDAC2, VDR, VEGFB, VILL, VMA12, VPS13C, VPS29, VPS35, VPS45, VPS4B, WDFY3, WDR1, WDR19, WDR27, WDR33, WDR55, WDR74, WDR75, WDR89, WDR91, WDTC1, WIF1, WIPF1, WIPI1, WIPI2, WIZ, WNT10B, WNT6, WRN, WRNIP1, XBP1, XKR8, XPNPEP1, XPO1, XRN1, YARS1, YBEY, YIPF6, YLPM1, YPEL2, YPEL3, YTHDC1, YTHDC2, YY1, ZBED11, ZBED5, ZBTB14, ZBTB20, ZBTB25, ZBTB41, ZBTB5, ZBTB7A, ZC3H13, ZC3H8, ZCCHC3, ZCCHC4, ZCCHC7, ZCRB1, ZDHHC17, ZDHHC18, ZDHHC21, ZDHHC23, ZER1, ZFAND3, ZFAND5, ZFAND6, ZFP3, ZFYVE16, ZFYVE26, ZIC1, ZMIZ1, ZMIZ2, ZMYM3, ZMYM6, ZMYND11, ZMYND8, ZNF10, ZNF106, ZNF141, ZNF148, ZNF202, ZNF205, ZNF207, ZNF230, ZNF286A, ZNF3, ZNF30, ZNF302, ZNF318, ZNF326, ZNF337, ZNF358, ZNF385B, ZNF394, ZNF395, ZNF451, ZNF507, ZNF518A, ZNF544, ZNF608, ZNF644, ZNF653, ZNF655, ZNF688, ZNF7, ZNF706, ZNF777, ZNF789, ZNF791, ZNF800, ZNF827, ZNF83, ZNHIT1, ZSCAN12, ZSCAN30, ZWILCH, ZXDC
Column: mmc2.xlsx-MicroaarayGeneList-GeneSymbol
Caption: Supplementary Material (Excel)

Paper: PMC7569686 (part 1 of 4)
